Gene lists read by software from the paper's tables and supplementary files (Rummagene). Names were converted to human gene symbols, whatever the organism studied; row order is not kept.

Genes (128): ACIN1, ACP1, ACTR3B, ACY1, ADA, AP1G2, ARFIP2, ATAD5, ATG2A, ATP7A, BOLA3, BRD8, C1D, CCDC163, CD47, CDKN3, CEP192, CEP44, CIAO2A, CMSS1, COMMD9, COQ6, COX7B, CPNE1, CRLS1, CSAD, DELE1, DKC1, DNAJC2, DPP8, EDEM1, EZH2, FBXL13, FBXO25, FCHSD1, GK5, GTF2H3, GUK1, HAUS2, HM13, HMGCS1, HYCC2, ITM2A, JKAMP, KANSL3, KDM3A, LARP4B, LUC7L3, MDM4, MELK, MKNK1, MKS1, MRPL2, MTRR, MYSM1, N4BP2L2, NBN, NBPF11, NDEL1, NPHP3, NUP42, NUP62CL, PABPC1L, PCM1, PDK1, PEX2, PINX1, PKP4, PPIL3, PRKCA, PRPF38B, PTDSS2, PTS, RABEPK, RBIS, RBL1, RBM10, RBM5, RBM6, RFESD, RIPOR3, RNASE1, RNF170, RPL41, RPS3, RSRP1, SARNP, SCFD1, SENP7, SGSM3, SLC20A1, SLC25A14, SLC35B3, SLC35D4, SLC43A3, SNRPA1, SNRPE, SNRPG, SNX13, SNX5, SREBF1, SRRT, SZRD1, TATDN1, TBC1D13, TESMIN, TFDP2, TFIP11, TFPI, TMEM120A, TMEM263, TRAK2, U2SURP, UBE2F, USP4, VAMP7, VPS36, XPO1, ZC3H11A, ZFP69B, ZKSCAN5, ZNF227, ZNF320, ZNF33B, ZNF655, ZNF74, ZNF776, ZNF846
Column: 41467_2019_12642_MOESM6_ESM.xlsx-TableS2_casfiltered-Gene_name
Caption: Supplementary Data 2

Genes (37): AKR1A1, ARHGAP33, ARRDC1, BCKDK, CAV3, CDC16, CDCA8, CNR1, COXFA4L3, CPEB1, CYP3A5, DNAJC4, DRD3, EIF6, EPHB2, GFRA4, KCTD2, MCM4, MCM7, NEK1, NOP16, NUDT16, PLCD1, PRKCG, PTPMT1, REC8, SETD6, SLC10A3, SNRNP27, SPAG6, SUN3, TCF19, TESPA1, TMEM231, TTC9C, WRAP53, ZNF12
Column: 41467_2019_12642_MOESM5_ESM.xlsx-TableS1_irmain-Gene_name; 41467_2019_12642_MOESM9_ESM.xlsx-Table_irdf-gene_name
Caption: We designed four synthetic libraries of 855**1**  Supplementary Data 1

Genes (84): ACAA1, ADAMTS14, ADAMTSL4, ANAPC15, ARRDC3, ATP5PF, BABAM1, CARS1, CASC3, CD58, CPED1, CUL4A, D2HGDH, DHX35, DMTF1, DNA2, DPM3, DPY19L3, DUS1L, DYNLL1, ECSIT, EEF1B2, EIF3B, ENO3, EZH2, GLS, GPHRA, GPHRB, HBG1, HEATR3, HMGCS1, HMGN1, HSD17B7, LRIF1, LYL1, MAP3K7, MAPK8, MAPK9, MCM8, MEF2C, METTL15, METTL2A, MPHOSPH9, MRPS16, MTO1, MTRR, MYC, NACA, NPRL2, NT5C, OPLAH, PDCD10, PIEZO1, PLAGL1, PLK4, POLE2, PPP4R1, PRSS21, RAB4A, RHOT2, RINT1, RPL13A, SAAL1, SLC37A3, SLC38A6, SLC7A6, SMC5, SRP19, STAT3, SYCP2L, TARBP2, TECR, TIMM17B, TMEM128, TMEM161B, TRMT44, USP36, USP48, VPS52, VWDE, ZBED5, ZBTB35, ZDHHC17, ZNF692
Column: 41467_2019_12642_MOESM12_ESM.xlsx-Table_threedf-gene_name
Caption: We designed four synthetic libraries of **8**  Supplementary Data 8

Genes (126): ACIN1, ACP1, ACTR3B, ACY1, ADA, AP1G2, ARFIP2, ATAD5, ATG2A, ATP7A, BOLA3, BRD8, C1D, CCDC163, CD47, CDKN3, CEP192, CEP44, CIAO2A, COMMD9, COQ6, COX7B, CPNE1, CRLS1, CSAD, DELE1, DKC1, DNAJC2, DPP8, EDEM1, EZH2, FBXL13, FBXO25, FCHSD1, GK5, GTF2H3, GUK1, HAUS2, HM13, HMGCS1, HYCC2, ITM2A, JKAMP, KANSL3, KDM3A, LARP4B, LUC7L3, MDM4, MELK, MKNK1, MKS1, MRPL2, MTRR, MYSM1, N4BP2L2, NBN, NBPF11, NDEL1, NPHP3, NUP42, NUP62CL, PABPC1L, PCM1, PDK1, PEX2, PINX1, PPIL3, PRKCA, PRPF38B, PTDSS2, PTS, RABEPK, RBIS, RBL1, RBM10, RBM5, RBM6, RFESD, RIPOR3, RNASE1, RNF170, RPL41, RPS3, RSRP1, SARNP, SCFD1, SENP7, SGSM3, SLC20A1, SLC25A14, SLC35B3, SLC35D4, SLC43A3, SNRPA1, SNRPE, SNRPG, SNX13, SNX5, SREBF1, SRRT, SZRD1, TATDN1, TBC1D13, TESMIN, TFDP2, TFIP11, TFPI, TMEM120A, TMEM263, TRAK2, U2SURP, UBE2F, USP4, VAMP7, VPS36, XPO1, ZC3H11A, ZFP69B, ZKSCAN5, ZNF227, ZNF320, ZNF33B, ZNF655, ZNF74, ZNF776, ZNF846
Column: 41467_2019_12642_MOESM10_ESM.xlsx-Table_casdf-gene_name
Caption: Supplementary Data 6

Genes (85): ACAA1, ADAMTS14, ADAMTSL4, ANAPC15, ARRDC3, ATP5PF, BABAM1, CARS1, CASC3, CD58, CPED1, CUL4A, D2HGDH, DHX35, DMTF1, DNA2, DPM3, DPY19L3, DUS1L, DYNLL1, ECSIT, EEF1B2, EIF3B, ENO3, EZH2, GLS, GPHRA, GPHRB, GRK6, HBG1, HEATR3, HMGCS1, HMGN1, HSD17B7, LRIF1, LYL1, MAP3K7, MAPK8, MAPK9, MCM8, MEF2C, METTL15, METTL2A, MPHOSPH9, MRPS16, MTO1, MTRR, MYC, NACA, NPRL2, NT5C, OPLAH, PDCD10, PIEZO1, PLAGL1, PLK4, POLE2, PPP4R1, PRSS21, RAB4A, RHOT2, RINT1, RPL13A, SAAL1, SLC37A3, SLC38A6, SLC7A6, SMC5, SRP19, STAT3, SYCP2L, TARBP2, TECR, TIMM17B, TMEM128, TMEM161B, TRMT44, USP36, USP48, VPS52, VWDE, ZBED5, ZBTB35, ZDHHC17, ZNF692
Column: 41467_2019_12642_MOESM8_ESM.xlsx-TableS4_threefiltered-Gene_name
Caption: We designed four synthetic libraries of 8551, 9608, 7**4**  Supplementary Data 4

Genes (72): ACRBP, B4GALT4, BSCL2, CAMK2G, CARD19, CARS1, CDC7, CHCHD7, CHUK, CLEC2L, COX7C, CT45A10, DGCR8, DHCR7, EGFL7, EIF2D, ESYT1, FAM149B1, FBXL12, FHIP1B, G6PC3, GORASP1, GORASP2, GTPBP2, HAUS4, HMGN3, LYRM2, MSH5, MTRR, NBPF14, NCBP2, NIPBL, NOP2, NPRL2, PARK7, PIDD1, PIP4K2B, PITPNA, POLE, POLR2F, POMT1, PPIE, PSMA1, PTGES3L-AARSD1, RASA3, RBSN, RECQL, RFWD3, RPL17-C18orf32, RPL22, RPS6, SH2B1, SIKE1, SLC11A2, SLC26A6, SNRPD3, SNX11, SUPT4H1, SUPT7L, TESC, THAP7, TMC6, TMEM106C, TMEM116, TSPAN17, UBL7, VRK2, YDJC, YIPF2, ZBTB7B, ZKSCAN8, ZNF276
Column: 41467_2019_12642_MOESM7_ESM.xlsx-TableS3_fivefiltered-Gene_name; 41467_2019_12642_MOESM11_ESM.xlsx-Table_fivedf-gene_name
Caption: Supplementary Data 3

Paper: PMC6783452
